Source: Rummagene, which extracts columns of genes from supplementary tables. Genes are given as human symbols even where the study used another organism, and not in the table's order.

Genes (5): ACTA2 ALPL ANPEP PEG3 RGS5
Column: 12015_2020_Article_10100.nxml--Gene_symbol
Caption: the mouse [101, 102], platelet-derived growth factor receptor (PDGFR)-β [103], aminopeptidase A and N [10**4**]  Commonly used pericyte markersACTA2ANPEPALPLDESMINHMW-MMA or NG2 in micePDGFR-βPEG3RGS5

Paper: PMC8166694
